Paper: PMC2846935
Source: Rummagene, which extracts columns of genes from supplementary tables. Genes are given as human symbols even where the study used another organism, and not in the table's order.

Column: pntd.0000648.s003.xls-Trypanosomes-Unnamed_1
Caption: and downregulated (n = 1810) by Trypanosoma species. List of genes are shown in **Dataset S3**  List of genes up- or down-regulated by Trypanosoma species.(0.18 MB XLS)  Click here for additional data file
Genes (775): ABCC4, ABCG1, ABHD16A, ABRACL, ACOT9, ACP2, ACTG1, ACTR3, ADA, ADAM17, ADAM8, ADAMTS1, ADAR, ADGRE1, ADGRG3, ADPGK, AEN, AFP, AGFG1, AGPAT5, AGTRAP, AIDA, AIFM2, AIG1, AKR1B1, ALDH18A1, ALDH1B1, ALG8, ALKBH1, ANGPTL4, ANKFY1, ANKIB1, ANKRD37, ANXA1, ANXA4, AP3S1, APAF1, APOBEC3F, APOD, APP, ARG2, ARHGAP11A, ARHGDIB, ARID5A, ARLN, ASCC3, ASF1B, ATAD2, ATAD5, ATF3, ATF6, ATP10A, ATP1B3, ATP6V0D2, ATP6V1B2, ATP7A, ATP8A1, ATP8B2, ATXN7L1, AURKB, B2M, B4GALT5, BAK1, BASP1, BAZ1A, BBX, BCL3, BID, BIRC2, BIRC5, BLNK, BLVRA, BLZF1, BRIP1, C1R, C1orf52, C21orf91, C3AR1, C3orf38, C4orf46, CA13, CA9, CACNG7, CACYBP, CALHM6, CAPZA1, CAPZA2, CASP1, CASP4, CASP7, CASP8, CASP8AP2, CCDC86, CCL2, CCL5, CCL7, CCNA2, CCNB1, CCR1, CCR2, CCRL2, CCZ1B, CD40, CD44, CD47, CD53, CD69, CD86, CDC20, CDC27, CDC42SE2, CDC6, CDCA5, CDK4, CDKN1A, CDT1, CEBPB, CEBPD, CENPI, CENPK, CEP170, CEP55, CERS6, CGAS, CHCHD4, CHEK1, CHEK2, CIAO2A, CIAO2B, CIP2A, CKAP4, CKS1B, CLDN23, CLIC4, CMPK2, CMTM7, CNDP2, COL3A1, COL4A1, COX10, CP, CPAP, CREB3L2, CRELD2, CREM, CSF2RB, CSTB, CTLA4, CTPS1, CTSC, CTSS, CTTNBP2NL, CX3CL1, CXCL1, CXCL16, CXCL2, CXCL9, CXorf38, CYB561D2, CYBA, CYBB, DAXX, DBF4, DBNL, DCK, DDHD1, DDIAS, DDX10, DDX21, DDX39A, DERL3, DHX58, DIS3, DKK1, DNAI1, DNAJB11, DNAJC12, DNAJC13, DNMT1, DPH2, DPP3, DSE, DTX3L, DUT, E2F3, ECE2, ECT2, EDEM1, EEF1E1, EFHD2, EGR2, EHD4, EIF1AX, EIF2AK2, EIF2S1, EIF4E3, EME1, EMILIN2, EMP1, ENOPH1, ENTPD1, EPPK1, EPSTI1, ERAP1, ERH, ERO1A, EXOSC3, EXOSC9, EZH2, F10, F2RL2, FABP5, FABP7, FAM221A, FAM241A, FANCA, FANCB, FAS, FBN1, FBXO6, FCER1G, FEN1, FGL2, FILIP1, FKBP11, FLT4, FMNL2, FMR1, FNDC3A, FOS, FOSL2, FOXK2, FPR1, FST, FXYD5, FYB1, G3BP2, GADD45B, GALNT7, GAR1, GARIN2, GATM, GBP1, GBP4, GCA, GDF3, GEMIN6, GINS1, GK, GLA, GLIPR1, GNA13, GNB4, GNL3, GOLGA3, GOLT1B, GPM6A, GPNMB, GPR160, GPR65, GRN, GSAP, GSDMD, GTF2B, GTF2F1, GYG1, HASPIN, HAT1, HELLS, HERC6, HIF1A, HIRA, HK2, HLA-DMA, HLA-E, HMGA1, HMGB2, HMGN3, HNRNPM, HPSE, HSPA13, HSPA14, HSPA1B, HSPA5, HSPB8, HSPH1, HUS1, ICAM1, IDNK, IER3, IFI16, IFI30, IFI35, IFI44L, IFIH1, IFIT1, IFIT2, IFITM1, IFITM3, IFRD1, IFT22, IGF2BP2, IGSF8, IKBKE, IKZF1, IL12RB1, IL15, IL15RA, IL18, IL18BP, IL1A, IL1B, IL1RN, IL2RB, IL2RG, IL33, IL4R, IL6, INPP1, INTS12, IRF1, IRF7, IRF8, IRF9, IRX3, ISG15, ISG20, ITGAL, ITGAM, ITPRIPL2, JADE2, JAK2, JUN, KBTBD8, KLF6, KLRG1, LACC1, LAIR1, LAP3, LCP2, LGALS1, LGALS3, LGALS3BP, LGALS9, LGMN, LIG1, LITAF, LPXN, LRRC59, LRRC8C, LRTM1, LSM2, LSM3, LTV1, LY6E, LYAR, MAD2L1, MAFF, MAK16, MAP1S, MAP3K8, MCM2, MCM3, MCM4, MCM5, MCM6, MCUB, MED10, MED18, MED21, MELK, METRNL, MFSD12, MIS18A, MIS18BP1, MITD1, MITF, MKI67, MLKL, MMP14, MOCOS, MORF4L2, MOV10, MPEG1, MPHOSPH6, MRPL13, MRPL27, MRPL32, MRPL40, MRPS18C, MS4A6A, MS4A7, MSN, MSR1, MSX2, MT2A, MTBP, MTF1, MTHFD1L, MTHFD2, MVP, MX2, MYC, MYD88, MYO1F, MYOF, N4BP1, NAA25, NABP1, NAMPT, NASP, NAV2, NBN, NCAPG, NCAPH, NCF2, NECTIN2, NEMP1, NFAM1, NFIL3, NFKBIE, NFKBIZ, NGDN, NIPA2, NLRP3, NME2, NMI, NMRAL1, NMT1, NOAZFP, NOC3L, NOC4L, NOD1, NOL11, NOP2, NOP9, NOPCHAP1, NOSIP, NPC2, NRCAM, NRP2, NT5C3A, NTMT1, NUDCD1, NUDT5, NUP205, NUP35, NUP37, NUP54, NUP58, NUP62, NUP93, NXT1, OAS2, OAS3, OASL, OGFR, OPRL1, ORC6, OSMR, OXCT1, P2RX7, P4HA1, PANX1, PARP11, PARP12, PARP14, PARP3, PARP9, PBDC1, PCGF5, PCLAF, PCNA, PDE7B, PDIA4, PDIA6, PDK3, PDPN, PFDN4, PFKP, PGAM1, PGD, PGK1, PGM3, PGS1, PIM1, PLA2G4A, PLA2G7, PLAAT3, PLAC8, PLEK, PLGRKT, PLIN2, PLK4, PLOD2, PLOD3, PLPP5, PLSCR1, PMAIP1, PML, PNO1, PNPT1, POLE, POLR3D, POLR3K, POP4, PPA1, PPID, PPP2R2A, PPP2R3C, PPP3CC, PRDM1, PRDM4, PRIM2, PRKX, PRMT7, PRPF31, PRR11, PSAT1, PSMA2, PSMA5, PSMA6, PSMA7, PSMB10, PSMB2, PSMB9, PSMD14, PSME1, PSME2, PSPC1, PTGS2, PTPN1, PTPN12, PTPN2, PTPN22, PTPRE, PVR, RAB20, RAB29, RAB32, RAB5C, RAB8B, RAD18, RAD51, RAD51AP1, RAD54L, RALB, RANBP1, RAP2B, RARS1, RBL1, RBM7, RCN1, RET, RFC3, RFC4, RFC5, RFX2, RHBDF2, RHOC, RIC1, RIGI, RILPL2, RIPK1, RIPK2, RMDN3, RNASEH2B, RNF114, RNF115, RNF149, RNF19B, RNPEP, RPAP3, RPN1, RPS6KC1, RPUSD1, RRBP1, RRM2, RRP12, RSAD2, RTCA, RTP4, S100A11, S100A6, S1PR2, SAMD9L, SAMHD1, SAP30, SASS6, SCFD1, SCLT1, SDC3, SDCBP, SDF2L1, SEC24D, SEC61B, SELENOH, SEMA4B, SERPINA3, SERPINB9, SERPING1, SERPINH1, SETDB2, SGCB, SGO1, SH3PXD2B, SHCBP1, SHFL, SIAH2, SIRPA, SKA3, SLAMF8, SLC10A2, SLC11A1, SLC15A3, SLC1A3, SLC25A22, SLC25A4, SLC30A7, SLC31A1, SLC31A2, SLC39A14, SLC39A6, SLC43A3, SLC7A1, SLCO3A1, SLFN5, SLIRP, SLPI, SMCHD1, SMCR8, SMG8, SMPDL3B, SNRPA1, SNRPD1, SNRPF, SNU13, SNX1, SNX5, SNX6, SOAT1, SOCS1, SOCS3, SOD2, SOX9, SP100, SP110, SPEF1, SPP1, SPRYD3, SQLE, SRGAP2, SRGN, SRXN1, ST6GALNAC4, STAMBP, STAP2, STARD3NL, STAT1, STAT2, STAT3, STEAP1, STEAP4, STING1, STRN, STX11, STX7, SUV39H1, TANK, TAP1, TAP2, TAPBP, TBK1, TBL3, TCEAL9, TCERG1, TCIRG1, TDG, TEX30, TFDP1, TFEC, TGFBI, TGIF1, TGM2, THBS1, THEMIS2, TIFA, TIMELESS, TIMP1, TINF2, TIPARP, TIPIN, TLR1, TLR2, TLR3, TLR4, TMA16, TMED10, TMEM106A, TMEM165, TMEM170A, TMEM184B, TMEM268, TMEM50B, TMEM51, TMEM67, TMSB10, TNF, TNFAIP2, TNFAIP3, TNFRSF11A, TNFRSF1A, TNFRSF1B, TNFSF13B, TNFSF9, TNIP1, TOP2A, TOR1AIP1, TOR3A, TPD52, TPM4, TPST1, TRAFD1, TRAIP, TRIM25, TRIM6, TRMT10A, TSKU, TSPO, TSR1, TTC39B, TUBA1B, TUBB6, TXNDC11, TXNRD1, UBALD2, UBE2L6, UBFD1, UPP1, USB1, USP18, USP42, UTP18, UTP23, VCAN, VCPKMT, VIM, VMA12, VPS26C, VPS29, VRK2, VTA1, VWA5A, WARS1, WAS, WDHD1, WDR43, WDR74, WRN, XAF1, XBP1, XDH, XPO1, YARS1, YRDC, YWHAG, ZC3HAV1, ZCCHC10, ZCCHC2, ZFAND2A, ZNFX1, ZRSR2, ZSCAN22, ZUP1, ZWILCH

Column: pntd.0000648.s003.xls-Trypanosomes-Unnamed_4
Genes (1801): AACS, AAMDC, ABCA3, ABCB10, ABCB4, ABCB6, ABCB9, ABCC3, ABCD3, ABCG2, ABHD14B, ABHD17B, ABHD18, ABHD4, ABHD6, ABI3BP, ABLIM1, ABLIM3, ABTB1, ACAA1, ACAA2, ACAD10, ACAD8, ACADM, ACADSB, ACADVL, ACBD4, ACLY, ACO1, ACOT11, ACOX1, ACP6, ACSL1, ACTR5, ACVR2A, ACY1, ACYP1, ACYP2, ADAM23, ADAMTS10, ADCK2, ADCK5, ADCY9, ADD1, ADD3, ADGRF5, ADGRL2, ADI1, ADIPOR1, ADIPOR2, ADISSP, ADNP, AFDN, AGA, AGAP1, AGAP3, AGFG2, AGL, AGO2, AGPAT2, AK3, AKAP11, AKAP13, AKAP8L, AKAP9, AKR7A2, AKTIP, ALAD, ALDH1A1, ALDH3A2, ALDH5A1, ALDH6A1, ALDH9A1, ALKBH3, ALKBH7, ALS2CL, AMFR, AMMECR1L, AMOTL1, ANAPC13, ANAPC16, ANAPC2, ANAPC7, ANGEL1, ANGEL2, ANK3, ANKH, ANKMY2, ANKRD10, ANKRD11, ANKRD13C, ANKRD16, ANKRD46, ANKRD50, ANO10, ANP32A, ANTKMT, AP2A1, AP4S1, APBB3, APC, APCDD1, APEH, APH1B, APOE, APPL2, AQP1, ARAP3, ARF5, ARFGEF1, ARFRP1, ARHGAP18, ARHGAP22, ARHGAP35, ARHGAP45, ARHGEF1, ARHGEF10L, ARHGEF12, ARHGEF17, ARHGEF18, ARHGEF3, ARID2, ARIH2, ARL2BP, ARL3, ARL4C, ARL4D, ARMC1, ARMCX5, ARNT, ARPC5L, ARRB1, ARRDC2, ARRDC3, ART4, ASB1, ASCC1, ASH1L, ASNSD1, ASPSCR1, ATAD2B, ATF2, ATG10, ATG16L1, ATG2A, ATG9A, ATOSA, ATOSB, ATP11C, ATP1B1, ATP5F1A, ATP5F1B, ATP5F1C, ATP5F1D, ATP5MJ, ATP5PD, ATP6V0D1, ATP9B, ATPSCKMT, ATRAID, ATRNL1, ATXN10, ATXN2, B3GAT3, B3GLCT, BABAM2, BACE1, BACH2, BAMBI, BBLN, BBS2, BBS9, BCAM, BCAR1, BCAS3, BCAT2, BCKDHA, BCKDHB, BCKDK, BCL2L1, BCR, BDH2, BICD2, BICRAL, BIVM, BKGD, BLCAP, BLOC1S1, BLOC1S5, BMP2, BNIP1, BNIP3L, BOK, BOLA3, BPGM, BPHL, BPNT2, BPTF, BRD1, BRD3, BRD3OS, BRD8, BRF1, BRI3BP, BRK1, BRPF3, BRWD1, BSDC1, BSG, BTBD6, BTBD7, BTF3L4, BTRC, C11orf68, C11orf71, C12orf57, C15orf61, C17orf58, C1QTNF7, C1orf122, C1orf198, C1orf53, C22orf39, C2orf42, C2orf76, C5orf24, C5orf34, C6orf120, C6orf136, CAB39L, CABLES2, CACNB3, CALHM2, CAMK1, CAMK2N1, CAMSAP1, CARHSP1, CASD1, CAST, CAT, CAV1, CAV2, CAVIN1, CBS, CBX7, CC2D2A, CCDC28A, CCDC59, CCDC6, CCDC85B, CCDC91, CCNDBP1, CCNG2, CCNI, CCNL2, CCNT1, CCNY, CCS, CD163, CD1D, CD79A, CD81, CD82, CD99, CD99L2, CDADC1, CDC25B, CDC37, CDC37L1, CDC42BPA, CDC42BPB, CDC42EP1, CDC42EP4, CDC50A, CDH2, CDIPT, CDK10, CDK19, CDK9, CDKN1B, CDR2, CENPB, CENPV, CEP43, CEP63, CERCAM, CERK, CFAP36, CFAP97, CFL2, CHAC2, CHCHD7, CHD2, CHD3, CHD4, CHD6, CHD7, CHDH, CHKB, CHM, CIRBP, CIT, CITED2, CIZ1, CLCN3, CLCN4, CLDN12, CLIP3, CLK1, CLK2, CLK3, CLK4, CLOCK, CLSTN1, CLU, CMAS, CMBL, CNNM3, CNOT12, CNPY3, CNRIP1, COBLL1, COCH, COG3, COG4, COL18A1, COL4A5, COMMD4, COP1, COPZ2, COQ2, COQ8A, COQ9, COX20, COX4I1, COX6C, COX7A1, COX7A2L, COX7C, COX8A, COXFA4, CPM, CPOX, CPSF1, CPT2, CRACR2B, CRAT, CREBBP, CREBZF, CREG1, CRIP2, CROT, CRTC3, CRYZ, CSAD, CSDE1, CSGALNACT1, CSK, CSNK1G2, CSNK1G3, CST3, CSTF2T, CTBP1, CTCF, CTDSP1, CTDSPL, CTNNBIP1, CTR9, CTSF, CTSH, CUL3, CUL5, CUL7, CUX1, CXCL12, CXCR4, CXXC5, CYB561A3, CYB5A, CYB5D2, CYB5R3, CYP2E1, CYP39A1, CYTH2, D2HGDH, DAG1, DALRD3, DAP, DBP, DBT, DCAF11, DCAF12, DCPS, DCTN1, DCTN2, DCUN1D2, DCXR, DDB1, DDB2, DDI2, DDX3Y, DDX6, DECR2, DEDD2, DELE1, DENND4A, DENND6A, DEPDC7, DEPTOR, DERA, DGAT1, DGCR2, DGCR6, DGKA, DGUOK, DHRS1, DHRS11, DHX32, DHX36, DHX40, DICER1, DIP2A, DIP2C, DIPK1A, DLC1, DLG1, DLGAP4, DMAC2, DMXL1, DMXL2, DNAJB12, DNAJB14, DNAJB2, DNAJC19, DNAJC30, DNAL4, DNM1, DNMBP, DOCK6, DOCK8, DOCK9, DOK3, DOK4, DOLK, DPH5, DPT, DRG1, DSEL, DVL1, DYM, DYNC1LI2, DYNLRB1, DYNLT2B, DYNLT3, DYRK2, E4F1, EBPL, ECH1, ECHDC3, ECHS1, ECI1, ECM1, EEF1A1, EEF1D, EEF2, EEF2K, EEIG1, EFNB2, EGLN1, EHMT1, EI24, EIF1, EIF2AK1, EIF2AK3, EIF3C, EIF3F, EIF3H, EIF4A2, EIF4B, EIF4EBP2, EIF5, ELL3, ELMOD3, ELOB, ELOVL5, EMC10, EMC9, EML3, EMP2, ENDOG, ENOX2, ENTPD4, ENTREP3, EPAS1, EPB41, EPC1, EPHX1, EPM2AIP1, EPS15L1, ERBIN, ERCC5, ETFB, ETFDH, ETFRF1, ETHE1, EVI5, EXOC3, EXOC6, F5, F8A1, FAABTP, FADS1, FAF2, FAH, FAHD1, FAHD2A, FAM107B, FAM110B, FAM120B, FAM149B1, FAM168A, FAM168B, FAM177A1, FAM204A, FAM219B, FAM222B, FAM229B, FAM234A, FAM3C, FAM43A, FAM50A, FAM53B, FAM8A1, FANCE, FASN, FASTKD1, FAU, FBLN1, FBLN5, FBXL12, FBXL20, FBXL3, FBXL4, FBXO11, FBXO21, FBXO22, FBXO25, FBXO3, FBXO38, FBXO8, FBXO9, FBXW2, FBXW4, FBXW5, FBXW8, FCGRT, FCHO2, FCHSD2, FDX1, FECH, FGFR1OP2, FHIP1B, FHIP2A, FHOD1, FHOD3, FIG4, FIS1, FKBP4, FKBP8, FKBP9, FKTN, FLOT2, FMOD, FNBP1, FNBP1L, FNTA, FOXJ2, FOXN3, FOXO1, FOXO3, FOXP1, FPGT, FRMD6, FTO, FYCO1, FZD1, FZD6, FZR1, GAB1, GABARAP, GABARAPL1, GABARAPL2, GAK, GALNT1, GALNT11, GALNT2, GAMT, GAS6, GATB, GATC, GATD1, GATD3, GBA2, GCAT, GCDH, GCHFR, GDI1, GET3, GGA1, GGA2, GGACT, GGH, GGNBP2, GID4, GID8, GIGYF1, GINM1, GIT2, GLE1, GLO1, GLRX5, GLUD1, GLUL, GM2A, GMCL1, GMPS, GNA11, GNA12, GNAS, GNB2, GNPDA2, GOLGA7, GOLGB1, GPAM, GPATCH1, GPBP1L1, GPR155, GPS1, GPSM1, GPX1, GPX4, GRAMD1A, GRAMD4, GRAP, GRHPR, GRK6, GRPEL2, GRTP1, GSN, GSTA4, GSTK1, GSTT1, GTF2I, GUCD1, GUF1, GULP1, GXYLT1, GZF1, H2AZ2, H2BC21, H6PD, HABP4, HACD2, HACL1, HACL2, HADH, HADHA, HAGH, HAGHL, HAPSTR1, HBA2, HBP1, HDAC10, HDAC4, HDAC5, HDAC6, HEBP1, HECA, HECTD1, HECTD3, HELZ, HEMK1, HEMK2, HERC1, HERC2, HERPUD1, HERPUD2, HES1, HEXIM1, HHEX, HIBADH, HIGD2A, HINT2, HINT3, HIPK1, HLTF, HMBS, HMG20B, HMGCL, HMGCS2, HMGN1, HNMT, HNRNPH3, HNRNPU, HNRNPUL1, HP1BP3, HPGD, HPS4, HPS5, HRAS, HS6ST1, HSD17B10, HSD17B11, HSD17B4, HSDL1, HSF1, HSPA12A, HYCC2, HYI, IAH1, ICE2, ICMT, IDH1, IDH2, IDH3B, IDH3G, IDS, IFNAR1, IFRD2, IFT140, IFT46, IFT54, IFT80, IGF1, IGFBP2, IGFBP3, IGFBP4, IL11RA, IL6R, IL7R, ILK, ILKAP, INO80B, INPP5K, INSR, IP6K2, IPO8, IQSEC1, IREB2, IRS1, ISCA1, ISCA2, ISCU, ITCH, ITGA8, ITGAE, ITGB5, ITM2A, ITPR2, ITPRID2, IVD, IZUMO4, JADE1, JMJD8, JTB, KANK2, KANSL2, KAT6B, KAT8, KATNB1, KBTBD7, KCMF1, KCTD15, KCTD2, KDM1B, KHK, KIAA0232, KIAA1143, KIF1B, KIF1C, KIN, KIZ, KLC4, KLF12, KLF3, KLF9, KLHDC2, KLHL12, KLHL13, KLHL2, KLHL22, KLHL24, KLHL42, KLHL7, KLHL9, KMO, KMT2C, KMT2E, KMT5B, KMT5C, KPNA1, KPTN, KRCC1, KRR1, KXD1, KYAT1, KYNU, LACTB, LACTB2, LAMB2, LAMTOR4, LANCL1, LDAH, LDB1, LDLRAD3, LDLRAP1, LEAP2, LEMD2, LETMD1, LGR4, LIAS, LIMCH1, LIMK2, LIMS2, LIN7C, LLGL2, LMBR1, LMBRD1, LMCD1, LOXL1, LPCAT3, LPGAT1, LPIN1, LRBA, LRIG1, LRIG2, LRP4, LRP6, LRRC57, LRRC58, LRRC8A, LRRCC1, LSM14B, LTAP1, LTBP2, LTBP3, LTBP4, LURAP1L, LYRM2, LYRM4, MACF1, MACO1, MACROD1, MADD, MAF1, MAGI3, MAN1A1, MAN2A2, MAN2B1, MANBAL, MAOB, MAP1LC3A, MAP1LC3B, MAP2K2, MAP2K5, MAP2K6, MAP3K1, MAP3K12, MAP3K4, MAP3K5, MAP4K2, MAP4K5, MAPK1, MAPK3, MAPK8, MAPKAP1, MARCHF2, MARCHF3, MARCHF6, MARCHF7, MARCHF8, MARF1, MARVELD1, MAST3, MBD6, MBNL1, MCAT, MCCC1, MCMBP, MCRIP2, MCRS1, ME1, MEAK7, MECP2, MED12, MED16, MEIS1, MEMO1, MEN1, MEPCE, METTL18, METTL22, METTL23, METTL26, MFAP1, MFAP5, MFF, MFHAS1, MFNG, MFSD6, MGAT4B, MGLL, MGP, MGST3, MIB2, MICAL1, MICALL1, MICALL2, MICOS13, MID1IP1, MIF4GD, MIGA2, MIMS1, MIMS2, MISO1, MKNK2, MKRN1, MLH3, MLYCD, MMD, MMD2, MMGT1, MMUT, MN1, MORC4, MORF4L1, MPC2, MPDZ, MPHOSPH8, MPND, MPPE1, MPRIP, MPST, MPV17, MRM1, MRPL24, MRPL30, MRPL48, MRPL9, MSL1, MSL2, MSRA, MSRB1, MSRB2, MTARC2, MTERF2, MTFR1, MTFR1L, MTIF2, MTIF3, MTMR3, MTURN, MTX3, MUS81, MUTYH, MXD4, MXI1, MXRA8, MYG1, MYH9, MYL6, MYL6B, MYL9, MYLIP, MYO18A, MYO1B, MYO1C, MYO6, MZT1, N4BP2L1, NAA30, NAA35, NABP2, NADK2, NADSYN1, NAGA, NANP, NAP1L4, NAP1L5, NAPRT, NARF, NAV1, NAXE, NBEAL1, NBR1, NCOA4, NCOR2, NDFIP1, NDRG3, NDST1, NDUFA2, NDUFA3, NDUFA6, NDUFA7, NDUFAF2, NDUFB10, NDUFB11, NDUFS2, NDUFS7, NDUFS8, NDUFV1, NEDD4, NEK9, NELFB, NELFCD, NF2, NFIA, NFIB, NFIC, NFS1, NHERF1, NICN1, NIPBL, NIPSNAP1, NIPSNAP2, NISCH, NIT2, NKIRAS1, NLK, NME3, NME4, NNT, NOL4L, NOP53, NOTCH3, NPRL2, NPTXR, NR1D1, NR1D2, NR1H4, NR2C2, NR2F2, NR2F6, NR3C1, NRDE2, NREP, NRP1, NSMF, NSUN4, NT5C3B, NT5DC1, NUAK1, NUBPL, NUCB1, NUDT16, NUDT16L1, NUDT21, NUDT3, NUDT4, NUDT6, NUMA1, NXF1, NXT2, OARD1, OAZ1, OAZ2, OCEL1, OGA, OMA1, ORAI1, ORAI2, ORC5, ORMDL1, ORMDL3, OSBPL2, OSBPL5, OSBPL9, OSGEPL1, OTUD5, OXLD1, OXR1, PABPC1, PABPC4, PAF1, PAFAH1B1, PAICS, PAIP2, PALLD, PANK3, PAPOLG, PAPSS1, PAPSS2, PARK7, PARP1, PATZ1, PBLD, PBX1, PCBD1, PCBD2, PCBP4, PCCB, PCIF1, PCMTD1, PCMTD2, PCNP, PCNT, PCYOX1, PCYOX1L, PCYT1A, PCYT2, PDCD2L, PDCD4, PDCD6IP, PDE7A, PDF, PDGFA, PDHA1, PDHB, PDK2, PDLIM2, PDPK1, PDSS2, PDZD8, PEPD, PERP, PEX1, PEX19, PEX2, PEX26, PEX5, PEX7, PFDN5, PFKM, PFN1, PGAP1, PGAP4, PGM2L1, PGP, PGRMC1, PGRMC2, PHB2, PHF1, PHF13, PHKB, PHKG2, PHLDA3, PHLDB2, PHLPP1, PHPT1, PHYH, PI4KA, PIAS3, PIGP, PIGX, PIK3C3, PIK3R4, PINK1, PIP5K1C, PITHD1, PJA1, PJA2, PKD1, PKD2, PKNOX1, PKP4, PLD3, PLEKHA1, PLEKHG2, PLEKHG3, PLPP3, PLPP6, PLSCR4, PLXNB2, PLXND1, PMF1, PMM1, PMVK, PNISR, PNKD, POC1B, POFUT4, POGZ, POLG, POLG2, POLR2I, POLR2L, POLR3G, POLR3GL, POMGNT1, POPDC3, POU2F1, POU6F1, PPARA, PPCDC, PPIL2, PPM1A, PPM1B, PPM1D, PPM1F, PPM1M, PPOX, PPP1CB, PPP1R35, PPP2R5A, PPP2R5C, PPP2R5D, PPP2R5E, PPP3CA, PPP4R3B, PPTC7, PQBP1, PRCC, PRDM2, PRDX2, PREPL, PRIMPOL, PRKAB1, PRKAB2, PRKACB, PRKAG1, PRKD3, PRKDC, PRKRA, PRMT2, PRPF39, PRPF8, PRPS2, PRPSAP1, PRPSAP2, PRRC2B, PRSS1, PRXL2A, PRXL2B, PRXL2C, PSEN2, PSENEN, PTEN, PTGES3, PTGFRN, PTGR3, PTMS, PTP4A2, PTP4A3, PTPN11, PTPN14, PTPN3, PTPRB, PTS, PTTG1IP, PUM1, PUM2, PURA, PXMP4, PYGL, PYROXD1, QDPR, R3HDM2, RAB11B, RAB1B, RAB22A, RAB33B, RAB34, RAB3GAP1, RAB40B, RAB5B, RABAC1, RABEP2, RAF1, RALBP1, RALGAPA2, RALGAPB, RALGPS2, RAMAC, RANBP10, RAPGEF1, RB1CC1, RBAK, RBFA, RBL2, RBM4B, RBM5, RBMS3, RBMX, RC3H2, RCAN2, RCAN3, RCCD1, RCHY1, RCN3, RCOR3, RDH10, RDH11, RDX, RECK, REEP3, RELL1, RERE, RETREG1, RETREG2, RETREG3, RETSAT, RFK, RFX7, RFXAP, RGL2, RGP1, RGS3, RHBDF1, RHOT2, RIC8A, RIC8B, RIMOC1, RIN3, RIOK3, RMDN1, RMI1, RMND5A, RMND5B, RNASE1, RNASE4, RNF10, RNF11, RNF123, RNF130, RNF139, RNF145, RNF146, RNF166, RNF167, RNF169, RNF2, RNF40, RNF44, RNF5, RNPEPL1, ROGDI, RP9, RPL18A, RPL22, RPL5, RPL9, RPP25L, RPRD1A, RPS15, RPS27, RPS9, RPUSD3, RRAGA, RSRC2, RSRP1, RUFY1, RUSF1, RXRB, RXYLT1, RYK, S100A16, SACM1L, SAFB2, SARAF, SAYSD1, SBK1, SBNO1, SC5D, SCAF11, SCAI, SCAP, SCAPER, SCARA3, SCARB1, SCP2, SDF4, SDHAF4, SDR39U1, SEC14L2, SEC16A, SEC22C, SEC24C, SEC62, SELENBP1, SELENOP, SEMA3G, SEMA5A, SEMA6A, SERAC1, SERINC1, SERINC3, SERTAD2, SESN1, SESN3, SETD2, SFSWAP, SFT2D3, SFXN2, SGMS1, SGPP1, SH2B1, SH3BGRL2, SH3BP5, SH3D19, SH3GLB2, SH3TC2, SH3YL1, SIAH1, SIDT2, SIGMAR1, SIPA1L1, SIPA1L2, SIRT1, SIRT3, SIRT5, SIRT7, SKI, SKP1, SLC12A2, SLC14A1, SLC15A4, SLC16A7, SLC17A5, SLC20A2, SLC22A23, SLC22A4, SLC25A1, SLC25A10, SLC25A11, SLC25A16, SLC25A23, SLC25A3, SLC25A37, SLC25A39, SLC26A11, SLC27A4, SLC35A1, SLC35B3, SLC35E3, SLC36A2, SLC37A4, SLC39A3, SLC46A1, SLC46A3, SLC48A1, SLC49A4, SLC4A2, SLC66A2, SLC9A6, SLC9D1, SLTM, SMAD4, SMAD7, SMARCA2, SMARCC2, SMARCD2, SMC6, SMCO4, SMIM14, SMIM19, SMIM7, SMUG1, SMURF2, SNAP47, SNAPIN, SNN, SNRK, SNRNP200, SNRNP25, SNRNP48, SNRNP70, SNX21, SNX29, SNX30, SNX9, SOCS5, SOCS7, SOD1, SORD, SORL1, SORT1, SOX18, SP1, SP3, SPAG7, SPATA7, SPECC1L, SPIN1, SPOP, SPOPL, SPRTN, SPTA1, SPTAN1, SPTBN1, SPTSSA, SREBF1, SREBF2, SRI, SRSF5, SRSF6, SSBP3, SSH2, SSPN, ST3GAL2, STAG1, STAG2, STARD10, STARD4, STARD9, STAT5B, STIM1, STK25, STK38, STN1, STRADB, STRN4, STUB1, STXBP6, STYX, SUDS3, SUGCT, SULT1C2, SUN1, SUN2, SUOX, SURF1, SVIL, SWT1, SYF2, SYNJ2BP, SYNPO2, SZT2, TAB3, TACC1, TAF10, TAF13, TAOK1, TASOR, TBC1D12, TBC1D17, TBC1D4, TBC1D5, TBC1D8, TBC1D9B, TBCE, TBCEL, TBL1X, TCAIM, TCEA3, TCEAL1, TCEAL8, TCF25, TCF7, TCIM, TCP11L2, TCTA, TECR, TEF, TERF2IP, TESK1, TEX261, TF, TFAM, TFB2M, TFDP2, TGFBR1, TGFBR3, TGFBRAP1, THAP12, THAP4, TIMP2, TK2, TLCD1, TLE2, TLE5, TM9SF3, TMC6, TMEM106B, TMEM115, TMEM131L, TMEM134, TMEM135, TMEM14C, TMEM150A, TMEM160, TMEM18, TMEM204, TMEM205, TMEM218, TMEM230, TMEM234, TMEM250, TMEM256, TMEM42, TMEM63A, TMEM64, TMEM80, TMT1A, TNIK, TNK2, TNPO3, TNRC6B, TNRC6C, TNS1, TNS2, TNXB, TOB1, TOM1L2, TOP2B, TP53BP2, TPCN1, TPD52L1, TPP1, TPPP, TPRG1L, TPRKB, TRAK1, TRAK2, TRAPPC5, TRAPPC8, TRIM11, TRIM23, TRIM28, TRIM41, TRIP6, TRIR, TRRAP, TSC22D1, TSC22D3, TSEN34, TSHZ1, TSHZ2, TSLIG3C, TSN, TSPAN12, TSPAN32, TSPAN9, TSPYL1, TSPYL2, TSPYL4, TST, TTC14, TTC28, TTC3, TTC4, TTC7A, TTC8, TTLL7, TTPAL, TTYH3, TULP3, TULP4, TXNDC15, TXNDC16, TXNIP, TXNL4A, TXNRD2, UBAC1, UBAC2, UBAP2, UBE2B, UBE2D2, UBE2E2, UBE2E3, UBE2G1, UBE2H, UBE2L3, UBE2O, UBE2Q2, UBE3B, UBL3, UBLCP1, UBP1, UBR2, UBR3, UBTF, UBXN1, UBXN2A, UBXN6, UCK1, ULK1, ULK2, UNC119B, UNC45A, UNK, UNKL, UPF3A, UQCRC1, UQCRC2, UQCRH, URI1, UROD, UROS, USE1, USF2, USF3, USP2, USP20, USP24, USP3, USP30, USP4, USP45, USP48, USP7, VAMP1, VAMP2, VAMP4, VAMP8, VANGL1, VCF1, VEGFB, VGLL4, VKORC1, VPS11, VPS13B, VPS28, VPS39, VPS41, VTI1B, VWA8, VWF, WASL, WBP2, WDR26, WDR45, WDR45B, WDR5B, WDR6, WDR7, WDSUB1, WDTC1, WFDC1, WIPF2, WNT2, WWP1, XAB2, XPA, XPC, XPO7, XPR1, YAF2, YIPF4, YPEL3, YPEL5, YTHDF3, ZBTB18, ZBTB20, ZBTB22, ZBTB24, ZBTB39, ZBTB4, ZBTB44, ZBTB9, ZC3H10, ZC3H11A, ZC3H8, ZCCHC14, ZCCHC24, ZDHHC4, ZDHHC9, ZEB1, ZFAND1, ZFAND2B, ZFAND6, ZFP36L1, ZFTRAF1, ZFYVE21, ZFYVE27, ZHX3, ZMAT1, ZMAT3, ZMIZ1, ZMYM2, ZMYND11, ZNF12, ZNF148, ZNF219, ZNF250, ZNF260, ZNF275, ZNF318, ZNF329, ZNF367, ZNF398, ZNF445, ZNF496, ZNF512B, ZNF592, ZNF598, ZNF623, ZNF652, ZNF653, ZNF740, ZNF747, ZNF768, ZNF770, ZNF827, ZNF862, ZNHIT2, ZNRF2, ZNRF3, ZSCAN26, ZSWIM7, ZYG11B, ZZEF1

Column: pntd.0000648.s002.xls-Leishmania-Unnamed_1
Caption: and downregulated (n = 440) by Leishmania species. List of genes are shown in **Dataset S2**  List of genes up- or down-regulated by Leishmania species.(0.05 MB XLS)  Click here for additional data file
Genes (28): ABCC1, CTSL, CXCL1, CXCL2, DNAJB4, DNM1, DUSP1, FNDC3A, GADD45G, HIVEP2, IL1RN, ITGAV, JAK3, KIF5B, LAPTM4B, MT2A, NCKAP1, NR3C1, P4HA1, PIK3C2A, PIM1, PNRC1, PPP2R2A, PTPN12, RPS6KB1, STAM2, TGOLN2, ZFAND5

Column: pntd.0000648.s002.xls-Leishmania-Unnamed_4
Genes (438): ABCB7, ABCC3, ABCD3, ACAA1, ACLY, ADCY7, ADCY9, AHCY, AIP, AKR7A2, ALDH2, ALDH3A2, AMFR, ANAPC13, AP1B1, AP2M1, AP3D1, APOE, ARHGAP1, ARHGAP45, ARHGEF1, ARID1A, ARPC4, ARSA, ATP5F1C, ATP5ME, ATP5MF, ATP5MG, ATP5MJ, ATP5PO, ATP6AP1, ATP7A, BAG1, BBLN, BCAP31, BCKDHA, BCL2L2, BECN1, BLOC1S1, BLTP2, BLVRA, BSCL2, BSG, BST1, BUB3, BUD31, C1QB, CADM1, CASP2, CAST, CAT, CCNI, CCR5, CCS, CCT5, CD151, CD302, CD37, CD52, CD74, CD99, CDC123, CDC37, CDK5, CELF2, CFP, CIC, CITED2, CLK3, CLTA, CNPY2, COASY, COPS3, COPS6, CORO1A, COX5B, COX6A1, COX6C, COX7A2L, COX7B, CPT1A, CRIP1, CSF3R, CSK, CST3, CTBP1, CTDSP2, CTSC, CTSH, CYB5R1, CYBB, CYFIP1, DAB2, DAZAP2, DDB1, DDOST, DDT, DDX17, DEGS1, DHX16, DLST, DNAJC7, DNASE1L1, DOCK2, DRAP1, DSTN, EBP, ECH1, EEF1D, EGR2, EID1, EIF3K, EIF3M, EIF4G3, ELOB, ELOC, ENG, ENTPD1, EPS15, ERP29, ESYT1, ETFA, ETFB, EVI5, FAM32A, FAM3A, FCGRT, FES, FEZ2, FGL2, FIBP, FLII, FOS, GABARAPL2, GAS7, GATM, GLB1, GLG1, GMFG, GNAI2, GPR65, GPX4, GRK2, GRN, GSTO1, GSTP1, GTF3C1, H2AZ2, HACL2, HCFC1, HDDC2, HEXA, HHEX, HLA-DMA, HMGB2, HMGN2, HNRNPL, HSBP1, HSD17B4, HTATSF1, IARS2, IDH1, IDH2, IFNGR1, IFT27, IKBKE, IL10RB, IL17RA, INPP5D, IRAG2, IRAK1, IRF3, IRF5, IRF8, ITGB2, ITGB5, JTB, KDELR1, KIAA0930, LAGE3, LAMP2, LAMTOR5, LANCL1, LAPTM5, LDB1, LDHB, LEPROT, LGALS3BP, LGMN, LMO2, LPL, LRP1, LRPAP1, LSM7, LSP1, LST1, LTA4H, LY6E, LY86, LYL1, MACF1, MACIR, MAN2A1, MAN2B1, MAN2C1, MAP1LC3B, MAPRE1, MBNL1, MDH2, MEA1, MED12, MEF2C, MERTK, MITF, MKRN1, MOB1A, MRPL12, MRPL23, MRPL28, MRPL33, MRPL40, MTCP1, MYH9, MYO1E, MYO1F, NAGA, NAGLU, NARS1, NCAPH2, NCF2, NCF4, NCKAP1L, NCOA1, NCOR2, NDUFA2, NDUFA5, NDUFA6, NDUFA7, NDUFA9, NDUFB5, NDUFB8, NDUFS3, NDUFS5, NDUFV1, NEDD8, NELFE, NIPBL, NISCH, NIT1, NME3, NME4, NMT1, NONO, NPC2, NRDC, NSMAF, NUCB1, NUDT21, OCEL1, OGA, OTUB1, PARK7, PARP2, PBX3, PCBP2, PDHA1, PEA15, PEX7, PHB2, PHKA2, PHYH, PI4K2A, PIGF, PISD, PKD1, PLCG2, PLOD3, PLXNB2, POLD4, POLR2E, POLR2F, POLR2J, POLR2L, PON2, PPIB, PRDX2, PRDX4, PRKACB, PRKCD, PRKCSH, PROS1, PRPF6, PSMB1, PSMB3, PSMC3, PSME1, PSTPIP1, PTOV1, PTPN18, PTPN6, PTTG1IP, PUF60, PYGB, QDPR, RAB11B, RAB31, RAB5C, RALBP1, RAMP1, RBM42, REEP5, RERE, RGL2, RGS10, RGS19, RHOG, RIN2, RNF44, RNPEP, RPL10A, RPL19, RPL24, RPL37, RPL6, RPL7, RPL8, RPLP0, RPLP1, RPS10, RPS25, RPS28, RPS3A, RPS5, RPS6KA1, RPS6KA4, RPS8, RRBP1, RTCB, S100A13, S100A4, SAMHD1, SASH1, SCARB1, SCARB2, SDHA, SDHB, SDHC, SEC24C, SEPTIN9, SERINC3, SERPINB6, SF3A3, SF3B2, SH3GLB1, SIVA1, SKAP2, SKIC2, SLC7A7, SMAD1, SMARCA4, SMARCB1, SNRPD2, SNRPE, SNRPG, SOD1, SPTAN1, SPTSSA, SRP14, SRSF9, SSB, SSRP1, ST6GAL1, STAB1, STARD7, STK10, STX12, STX8, SUN2, SUPT6H, SURF1, SYK, SYNGR2, TALDO1, TAX1BP3, TBCA, TBXAS1, TCF25, TEX261, TGFBI, TIMM44, TIMP2, TK2, TKT, TMEM106C, TMEM147, TOP2B, TPD52L2, TPP1, TRAK1, TRIAP1, TRIM28, TRMT1, TSLIG3A, TSPAN31, TSPAN4, TUBA1B, TUBGCP3, TUFM, TWF2, TXN2, TXNL4A, TYROBP, UBAC1, UBE2I, UBL3, UBTF, UBXN1, UQCR11, UQCRB, UQCRC1, UQCRC2, UQCRH, UROD, USP4, VAMP2, VAMP8, VARS1, VASP, VAV1, WAS, WDR1, WDR45, XPC, YIPF1, ZDHHC3, ZFP36L1, ZMYM4, ZNHIT1
